Source: Rummagene, which extracts columns of genes from supplementary tables. Genes are given as human symbols even where the study used another organism, and not in the table's order.

Genes (475): ABCB9, ACOT1, ACOT11, ACTN1, ADAM23, ADCY5, ADCY8, AGO3, AHI1, AHNAK2, AHSG, AKR1B10, ALYREF, ANK1, ANKRD34A, ANKRD34B, ANKRD40, ANLN, ANO10, ANXA1, ANXA2, AP2S1, APBA2, APBB1, APOA1, APOA4, APP, AQP4, ARF6, ARHGDIB, ARL8A, ARPC4, ASPH, ASS1, ATG3, ATP1A1, ATP5F1E, ATP5IF1, ATP5ME, ATP5MF, ATP5MJ, ATP6V0A1, ATP6V0D1, ATRX, ATXN10, ATXN3, BAG2, BAIAP3, BASP1, BCS1L, BPGM, BROX, BTBD17, C1QA, C1QC, C3, CA1, CABP1, CACNA2D2, CACNA2D3, CACNG2, CACNG3, CALB2, CALM1, CAMK2A, CAMK2B, CAMK2D, CAMK2G, CAMKK2, CAPG, CAPNS1, CCDC9, CCDC91, CCM2, CD151, CDC50A, CDH6, CDK16, CEND1, CENPV, CETN2, CFL2, CHGB, CIC, CLCC1, CLDN11, CLIC1, CLIC6, CLTA, CLTB, CNN3, CNR1, CNRIP1, CNTFR, CNTN3, CNTN4, COQ7, CORO2A, CORO2B, COTL1, COX5B, COX6C, CP, CPLX1, CPLX2, CPNE2, CPNE9, CRELD2, CRTC1, CRYAB, CRYM, CST3, CTIF, CXADR, DAP3, DBI, DBN1, DBNDD1, DCAF6, DCAF7, DDC, DHRS4, DMD, DNAJC5, DRD1, DTD1, DTD2, DYNLL1, DYNLL2, EEF1B2, EFHD2, EIF2B4, EIF2S2, EIF3L, EIF6, ELP2, EMC1, EMC3, EPHB2, EPHX2, ERLIN1, ERLIN2, ESD, ETF1, ETNPPL, EVI5L, EXOSC10, FABP7, FAM184A, FAM219A, FBXO2, FBXO41, FECH, FGA, FGB, FGF12, FGG, FHL1, FN1, FTL, FUBP1, GABRB1, GABRB3, GAD2, GADD45GIP1, GALE, GALK1, GALK2, GALNT2, GAP43, GFAP, GFRA2, GJA1, GJC3, GMFB, GMPPB, GNAL, GOSR2, GPM6A, GRM1, GSPT2, GSTT1, H1-5, HAP1, HAPLN2, HAPLN3, HEPH, HNRNPC, HNRNPDL, HPCA, HPCAL1, HPX, HRAS, HSPB1, HSPBP1, IDE, ILF2, IMPACT, INA, INPP5J, IPCEF1, IRF2BP1, IRF2BPL, ISLR2, ISOC1, ITIH3, JPH1, KCNA2, KCNA4, KCNB2, KCNJ10, KCNJ3, KHDRBS1, KHDRBS3, KHSRP, KIF1B, KNG1, LACTB, LASP1, LGI3, LGMN, LMAN2L, LMNB2, LRP4, LRRC75A, LSM12, LSM8, LUZP1, LXN, LY6H, MAG, MAOA, MAOB, MAP1A, MAPRE1, MAPRE3, MARCKS, MBOAT7, MCFD2, MCU, MECP2, MESD, MIA2, MIGA1, MOG, MPP3, MRPL3, MRPS23, MRPS7, MSI2, MTX2, MYH10, MYH11, MYH14, MYH9, MYL12B, MYL6, MYO18A, MYO5A, MYO6, MYRIP, NCALD, NCS1, NDUFV2, NECAB1, NECAP1, NECTIN3, NEFH, NEFL, NEFM, NETO1, NIPSNAP3B, NLGN2, NQO1, NQO2, NRBF2, NRP1, NRP2, NTM, NTMT1, NUP188, NYAP1, OGFOD1, OPCML, OS9, OSBPL1A, OSBPL2, PAFAH1B2, PAM, PARVA, PBRM1, PBXIP1, PCBD1, PCDH19, PCDH9, PCSK1N, PDCD4, PDE10A, PDE1A, PDE7B, PDGFRB, PDHA2, PDYN, PEA15, PELP1, PEX1, PFDN4, PGRMC1, PHKA2, PITPNC1, PLBD2, PLCXD3, PLD2, PLEK, PLPP3, PLPP6, PLXNC1, PMM1, POMGNT2, PON2, PPP1CC, PPP1R9A, PPP1R9B, PPP2CB, PPP3R1, PRDX3, PREX2, PRKAA2, PRKAB2, PRKACA, PRKACB, PRKCB, PRKCD, PRKCH, PRMT1, PRMT7, PRNP, PROM1, PRPF3, PRRT2, PSD, PSD3, PSMA7, PSMB5, PTPRE, PTPRG, PTPRM, PTPRN, PTS, PVALB, PZP, R3HDM2, RAB15, RAB3C, RAC1, RACK1, RAD23B, RALA, RALY, RBM3, RBP1, RCN1, RCN2, RIDA, RNF112, RNF20, RNPS1, RPH3A, RPL21, RPL22L1, RPL37, RPL9, RPLP0, RPLP2, RPS27A, RPS28, RPS6KA2, RRAS, RTN4RL2, S100A1, SAMHD1, SCAMP4, SCAMP5, SCG2, SCG3, SCN1A, SCN2A, SCN2B, SCN3B, SCRN2, SEC23B, SELENOT, SEPTIN11, SERPINH1, SGSM1, SGTA, SH3BGRL, SHANK3, SHISA6, SIPA1L1, SKIC8, SLC24A2, SLC38A3, SLC39A10, SLC4A1, SLC4A2, SLC6A11, SLC6A3, SLC6A9, SLC8A3, SMU1, SNAP25, SNCA, SNCB, SNCG, SNRNP40, SNUPN, SNX7, SOD1, SON, SPARC, SPCS2, SPOCK2, SPRY2, SQOR, SRRM1, SRSF7, STMN3, STX1A, SUB1, SV2B, SYNGAP1, SYT6, TAGLN, TBC1D10B, TBC1D24, TBCA, TESC, TFIP11, TH, TMEM9B, TMOD1, TMSB4X, TNPO2, TOMM22, TPH2, TPPP3, TRA2A, TRAPPC1, TRMT61A, TTR, TUBA4A, TUBA8, TUBB2A, TUBB4A, TUT7, TXN, USP30, USP31, USP46, VAMP1, VAMP2, VAPB, VAT1L, VDAC3, VGF, VIM, VMP1, VSNL1, WBP11, WDR41, WFS1, YBX1, YWHAB, ZYX
Column: ALZ-21-e70093-s002.xlsx-3B-Expression_of_Top_500_most_variable_proteins_log2_of_avg_of_normalized_imputed_batch-cleared_counts

Genes (65): ABHD4, ACSS1, ACYP1, ADAM23, AHI1, ALDH9A1, ANK1, ANXA1, ANXA2, APOA1, AS3MT, ASAP1, ASS1, BBS2, BPGM, CA1, CAMKK2, CAPG, CD34, CLIC1, CPT1A, EOGT, FTL, GAA, GATM, GFAP, GPT2, HAP1, HNRNPDL, ITIH3, KCNA2, KCNJ10, LCP1, MAG, MGLL, MSN, NECAB2, NLGN2, NMT2, NSMF, OSBPL1A, PCDH7, PHYHD1, PIP5K1C, POMGNT2, PRRT3, PSMD5, PTK2, PZP, RAPH1, RGS6, RTN3, SCG3, SEPTIN9, SLC24A2, SPARC, SPTA1, SQOR, TUBA8, UCK1, VAT1, VCL, VIM, VTA1, ZPR1
Column: ALZ-21-e70093-s002.xlsx-3E-WT_TBI_vs_WT

Genes (26): ABHD4, AHI1, ALDH9A1, ANXA1, ANXA2, ASAP1, ASS1, CAMKK2, CAPG, GFAP, GPT2, ITIH3, KCNA2, KCNJ10, MGLL, MSN, NECAB2, NSMF, OSBPL1A, PHYHD1, PIP5K1C, PRRT3, PTK2, SPARC, VAT1, VIM
Column: ALZ-21-e70093-s004.xlsx-11-Unnamed_24

Genes (37): ACSS1, ACYP1, ADAM23, ANK1, APOA1, AS3MT, BBS2, BPGM, CD34, CLIC1, CPT1A, EOGT, FTL, GAA, GATM, HAP1, HNRNPDL, LCP1, MAG, NLGN2, NMT2, PCDH7, POMGNT2, PSMD5, PZP, RAPH1, RGS6, RTN3, SCG3, SEPTIN9, SLC24A2, SQOR, TUBA8, UCK1, VCL, VTA1, ZPR1
Column: ALZ-21-e70093-s004.xlsx-11-Unnamed_26

Paper: PMC12019306
